Paper: PMC2000887
Gene lists read by software from the paper's tables and supplementary files (Rummagene). Names were converted to human gene symbols, whatever the organism studied; row order is not kept.

Column: 1471-2199-8-67.nxml--Gene_symbol
Caption: All the primers were designed by Primer **3**  Primers, PCR conditions and qPCR efficiencyACTBB2M1GAPDHHMBS2HPRT1RPL4SDHATBP1YWHAZ
Genes (6): YWHAZ, HPRT1, RPL4, ACTB, SDHA, GAPDH
